Gene lists read by software from the paper's tables and supplementary files (Rummagene). Names were converted to human gene symbols, whatever the organism studied; row order is not kept.

Genes (51): ACOX1, ACTB, ADH1A, ADK, ALDH1A1, ALDH2, ATP8B1, B2M, CES2, COMT, CYP2B6, CYP2C19, CYP2C9, CYP2D6, CYP3A4, CYP3A7, DNM1, ENO1, FAS, FASN, FBXO32, G6PC1, G6PD, GAPDH, GPD1, HAAO, HADHB, IL6, INSIG1, JUN, KHK, LMNA, LPL, MLXIPL, MSMO1, MTTP, NQO1, NR0B2, PCCA, PNPLA3, PPARA, RGCC, SLCO4A1, SREBF1, STBD1, SULT1B1, SULT1C2, TFF3, TUBB2B, UGT2B7, VCP
Column: 204_2021_3182_MOESM1_ESM.docx-1-Genes_Name
Caption: Supplementary file1 (DOCX 2959 kb)

Genes (32): ACOX1, ADH1A, ATP8B1, CES2, CYP1A2, CYP2C19, CYP2C9, CYP2E1, CYP3A4, CYP3A5, CYP3A7, CYP7B1, DNM1, FASN, FBXO32, G6PC1, G6PD, GPD1, HMGCR, JUN, LPL, MLXIPL, MTTP, NR0B2, POR, SCD, SLCO4A1, SREBF1, SULT1B1, SULT1C2, TFF3, UGT2B7
Column: 204_2021_3182_MOESM2_ESM.xlsx-Summary-Unnamed_1
Caption: Supplementary file2 (XLSX 539 kb)

Paper: PMC8748329
